Gene lists read by software from the paper's tables and supplementary files (Rummagene). Names were converted to human gene symbols, whatever the organism studied; row order is not kept.

Genes (20): F2, SLC44A2, RGS7, STAB2, PROC, F11, F5, PROS1, CYP4V2, TC2N, SERPINC1, VWF, GP6, PROCR, TSPAN15, ABO, STXBP5, FGG, KNG1, HIVEP1
Column: v1.xml-Table_2-Gene

Paper: PMC5831339
